Paper: PMC10589340
Source: Rummagene, which extracts columns of genes from supplementary tables. Genes are given as human symbols even where the study used another organism, and not in the table's order.

Column: 41598_2023_45005_MOESM6_ESM.xlsx-Sheet1-Table_S1_Gene_sets
Caption: Supplementary Table S3
Genes (37): TNFRSF1A ZBP1 PSTPIP2 CASP6 MLKL GSDMD MEFV TNFAIP3 AIM2 RIPK1 PABPC1 CASP8 CASP10 ADAR FUNDC1 CASP1 CASP5 IRF1 IFNG PYCARD RIPK3 TAB2 CASP7 NLRP1 FADD TLR9 NLRC4 TAB3 CASP12 NLRP9 CDK1 TRADD CASP4 GSDME NLRP3 TNF NFS1

Column: 41598_2023_45005_MOESM6_ESM.xlsx-Sheet1-Unnamed_2
Caption: Supplementary Table S3
Genes (5): PDCD1LG2 VSIR NECTIN3 LGALS9 CD274

Column: 41598_2023_45005_MOESM6_ESM.xlsx-Sheet1-Unnamed_3
Caption: Supplementary Table S3
Genes (11): SLAMF1 TNFSF14 TNFSF8 ICOSLG TNFSF4 CD40 CD70 TNFSF9 TNFSF15 TNFSF18 CD58

Column: 41598_2023_45005_MOESM6_ESM.xlsx-Sheet1-Unnamed_4
Caption: Supplementary Table S3
Genes (10): BACH2 FCRL3 CD79B FCRL1 BLK CD79A BTLA RALGPS2 HVCN1 BANK1

Column: 41598_2023_45005_MOESM6_ESM.xlsx-Sheet1-Unnamed_5
Caption: Supplementary Table S3
Genes (259): BMP15 IL17D CSF1 IL36R TNFAIP2 IL1A TNFSF12-TNFSF13 IFNA2 CCL21 TNFRSF11B TNFRSF1A IL17B CCR3 IFNL1 IL38 IL15RA IL27 CCL13 IL4 IL5RA CCL25 EPO IL1B CCL3L3 TNFRSF12A IL12A IL20RB IFNL2 IL21 BMP6 CCL7 CSF2 CCR1 BMP5 CXCL13 IFNG IFNGR1 TGFBR2 IFNA7 TGFBI CCL26 IL25 BMP10 IL17RE IL18 TGFA CXCL9 CCR10 IL10 IFNL3 EPOR IL17RA IL13RA1 CCL4 CXCL10 IL13RA2 IL17C IL6 IL37 TNFSF9 IL11 TNFRSF1B IL13 CCL1 CX3CR1 IL1R2 IL36RN CCR8 IL2 BMP8B TNFRSF10C TIPE1 IL36A TGFBRAP1 IL10RA TGFB1 IL32 CXCR6 CXCL2 CCR2 HACL2 XCL2 IL5 TNF CCL24 IL11RA IFNA4 TNFRSF11A CCR5 CSF1R IL18R1 TNFAIP3 IL10RB ILDR1 IL1RAPL2 TNFSF14 TPO ILF3 TNFSF4 CCL3L1 TNFRSF25 CXCL1 TNFRSF19 IL26 IL17RB IL4R TNFRSF10B IL22RA2 IL22 IL33R CCL17 IL31 IFNA5 CXCR3 IL6R BMP3 CXCL16 CCL27 TGFB3 IL33 IFNE TNFSF11 IL7 IL17RD IFNGR2 IFNA10 IL20RA NOCT TNFSF13B TNFSF10 CXCL14 IL17F IL3RA CXCR1 TNFRSF6B BMPR1A IL1RN IFNAR1 TNFRSF8 XCL1 CX3CL1 CCL8 IL12B TIPE2 CCL19 IL16 CSF3 TGFB1I1 IL12RB1 TNFRSF13C TNFRSF10D TIPE3 IL1R1 CXCL6 TNFSF18 TNFSF13 IL24 TNFRSF13B CCL11 BMPR2 TGFBR3 IL9R TNFSF8 IFNB1 IL23R BMPR1B IL2RB TNFRSF17 TGFB2 CCR9 IL2RG TNFAIP1 CXCL8 IFNA14 ILDR2 CCL28 IL6ST CCRL2 IL15 IFNW1 IFNA8 CXCL12 IL17REL BMP1 IL12RB2 CCL5 IL21R CXCL3 CCL4L1 IFNK TNFRSF10A IL20 IL22RA1 TNFAIP6 CCR7 ILKAP IL2RA IL19 BMP7 CCL16 IFNLR1 TNFRSF4 IFNA1 CCR4 TNFRSF9 IL31RA CSF3R IL17RC IL18RAP CXCL17 CSF2RB ILK TNFRSF21 TNFRSF14 CCR6 IL1RAPL1 BMP2K IL18BP BMP4 IL1RAP CXCL5 IL34 TNFRSF18 CSF2RA IFNA6 IFNA21 CXCR2 TGFBR1 CXCL11 CCL20 IL4I1 IL23A CXCR4 CXCR5 IL7R CCL15 IL3 IL36B CCL14 TNFSF12 IL36G CCL23 BMPER CCL2 CCL3 IFNAR2 IL27RA CCL18 IFNA16 IFNA13 BMP2 IL17A IFNA17 ILF2 CCL22 IL9 TNFAIP8 TNFSF15 BMP8A

Column: 41598_2023_45005_MOESM6_ESM.xlsx-Sheet1-Unnamed_7
Caption: Supplementary Table S3
Genes (47): CD160 TNFSF18 HHLA2 TNFSF14 NRP1 CD80 ICOS BTNL2 CD28 HAVCR2 CD40 TIGIT CD274 TNFRSF8 VSIR CD276 CD244 ICOSLG TNFSF4 TMIGD2 TNFSF15 CD40LG CD27 TNFRSF18 KIR3DL1 CTLA4 CD200R1 TNFRSF9 LGALS9 IDO2 LAIR1 CD86 CD200 TNFRSF4 CD44 IDO1 CD70 LAG3 TNFRSF25 ADORA2A TNFSF9 PDCD1 BTLA PDCD1LG2 TNFRSF14 VTCN1 CD48

Column: 41598_2023_45005_MOESM6_ESM.xlsx-Sheet1-Unnamed_10
Caption: Supplementary Table S3
Genes (20): HLA-DOB HLA-B HLA-G HLA-DQB2 HLA-DRB5 HLA-A HLA-DOA HLA-DPB1 HLA-DPA1 HLA-DQA1 HLA-DQA2 HFE HLA-C HLA-DMB HLA-F HLA-DQB1 HLA-DMA HLA-DRA HLA-DRB1 HLA-E

Column: 41598_2023_45005_MOESM6_ESM.xlsx-Sheet1-Unnamed_12
Caption: Supplementary Table S3
Genes (15): CCL5 GNLY IFNG PRF1 IRF1 CD19 CXCL10 IL12B STAT1 GZMB IL12A CD8B TBX21 CXCL9 CXCL13

Column: 41598_2023_45005_MOESM6_ESM.xlsx-Sheet1-Unnamed_13
Caption: Supplementary Table S3
Genes (9): HS3ST2 MMP9 GPNMB CD68 TM4SF19 CLEC5A CYBB FUCA1 LGMN

Column: 41598_2023_45005_MOESM6_ESM.xlsx-Sheet1-Unnamed_16
Caption: Supplementary Table S3
Genes (9): NLRP12 EVI2B KDM6B MNDA SELL PADI4 HSD17B11 TRANK1 MEGF9

Column: 41598_2023_45005_MOESM6_ESM.xlsx-Sheet1-Unnamed_18
Caption: Supplementary Table S3
Genes (40): CD14 MX2 REL ANXA1 ISG15 CD276 IFIT1 PTGES TNFRSF12A ITGA2 SCARB1 IFITM3 OAS1 HMOX1 MX1 PLA2G2D MMP7 CCND1 IFIT3 OAS3 BST2 CD44 IL33 NOX1 CXCL9 PPARG IL1RN IFIT2 CXCL10 ICAM1 LGMN OAS2 RETNLB PLA2G2A BLNK TIRAP TLR2 PLAUR AIM2 PLAT

Column: 41598_2023_45005_MOESM6_ESM.xlsx-Sheet1-Unnamed_19
Caption: Supplementary Table S3
Genes (10): CXCR3 GZMB IL3RA PTCRA IRF8 CLEC4C LILRA4 PLD4 PHEX IRF7

Column: 41598_2023_45005_MOESM6_ESM.xlsx-Sheet1-Unnamed_20
Caption: Supplementary Table S3
Genes (10): CTLA4 CD244 BTLA LAIR1 VSIR TIGIT LAG3 CD274 CD160 HAVCR2

Column: 41598_2023_45005_MOESM6_ESM.xlsx-Sheet1-Unnamed_21
Caption: Supplementary Table S3
Genes (13): SLAMF1 CD226 CD40LG TNFRSF18 CD28 TNFRSF9 TNFRSF25 TNFRSF4 CD27 CD2 TNFRSF8 TNFSF14 ICOS

Column: 41598_2023_45005_MOESM6_ESM.xlsx-Sheet1-Unnamed_24
Caption: Supplementary Table S3
Genes (8): TBX21 CTLA4 CD38 CSF2 IFNG STAT4 LTA IL12RB2

Column: 41598_2023_45005_MOESM6_ESM.xlsx-Sheet1-Unnamed_25
Caption: Supplementary Table S3
Genes (6): LAIR2 IL26 PMCH GATA3 CXCR6 SMAD2

Column: 41598_2023_45005_MOESM6_ESM.xlsx-Sheet1-Unnamed_26
Caption: Supplementary Table S3
Genes (119): CD27 PIK3CD CD2 EVI2B CFHR1 SLAMF6 PVRIG ICOS DOCK11 ITGA4 NLRC3 KLHL6 CCR7 SIRPG CSF2RB LAT FCRL5 TCL1A KLRD1 GIMAP5 TNFRSF4 CD52 GIMAP4 SPNS1 SH2D1A STAT4 GPR18 ITM2C IKZF1 ARHGAP15 IL2RG NCF4 IL16 DOK2 CD3D MPEG1 CFH SLAMF1 TIGIT GIMAP6 GZMK ARHGAP25 XCL1 HCST ITK P2RY8 CD48 PARVG PAG1 DOCK2 IL2RB PLEK LILRB1 CD8A ARHGAP9 MS4A6A SELPLG RIPOR2 INPP5D MFNG HCLS1 LCK FYB1 CD3G STK10 XCL2 MS4A1 TBX21 PTPRC GPSM3 CD40 MZB1 ACAP1 SASH3 LY9 CD6 IRF4 F5 CD247 KLRK1 VAMP5 CD28 CLEC2D TARP LCP2 CYBB SELL NCKAP1L CD86 ARHGAP30 TRAT1 LAX1 SIT1 MAL TBC1D10C TLR1 CD53 CD38 PLAC8 PRKCQ TRAF3IP3 IFFO1 CST7 CORO1A FCRL3 LPXN GIMAP7 CCR2 THEMIS2 CD3E IL10RA PRKCB GPR171 CD79A IL7R GLYR1 PAX5 CCL5 PTPRCAP

Column: 41598_2023_45005_MOESM6_ESM.xlsx-Sheet1-Unnamed_27
Caption: Supplementary Table S3
Genes (70): CHRNA6 PTPRJ FKBP1A ACP5 ZNF282 SSH1 NPTN IL12RB2 THADA SLC35F2 ADPRH NETO2 LAX1 IKZF2 SSTR3 CSF1 LAYN CADM1 TMPRSS6 TRAF3 CSF2RB BCL2L1 NDFIP2 ANKRD10 ZBTB38 BATF LTA IL1R1 AHCYL1 ETV7 ADAT2 ERI1 KSR1 IL1R2 JAK1 NFAT5 NFE2L3 IL21R CHST7 LEPROT GRSF1 HTATIP2 TMT1A LAPTM4B TMEM184C TIGIT ACSL4 TFRC ICOS RRAGB CCR8 HSDL2 CD177 HS3ST3B1 CTSC VDR CASP1 LY75 SOCS2 GCNT1 TNFRSF4 CD274 CHST2 NAB1 RNF145 MAGEH1 LIMA1 TNFRSF18 ENTPD1 CTLA4

Column: 41598_2023_45005_MOESM6_ESM.xlsx-Sheet1-Unnamed_28
Caption: Supplementary Table S3
Genes (10): IFIT1 IFIT2 RSAD2 ISG20 IRF7 MX2 TNFSF10 MX1 IFIT3 DDX4

Column: 41598_2023_45005_MOESM6_ESM.xlsx-Sheet1-Unnamed_30
Caption: Supplementary Table S3
Genes (9): NOTCH1 CD44 PROM1 OLIG2 NES DLL3 SOX2 SOX9 NANOG

Column: 41598_2023_45005_MOESM6_ESM.xlsx-Sheet1-Unnamed_31
Caption: Supplementary Table S3
Genes (10): CDH2 PTN VIM ZEB2 SNAI1 SNAI2 ZEB1 CDH1 NCOR1 MMP2

Column: 41598_2023_45005_MOESM6_ESM.xlsx-Sheet1-Unnamed_32
Caption: Supplementary Table S3
Genes (9): CCL3 IL1RN TNF CXCL8 CSF2 IL10 CLEC11A IFNG FGF2

Column: 41598_2023_45005_MOESM6_ESM.xlsx-Sheet1-Unnamed_33
Caption: Supplementary Table S3
Genes (151): RNASE4 FABP5 PFN1 SQLE DCK NUP58 SLC25A5 NUDT1 POR TUBG1 PLAUR INSIG1 PSMC3 FCGRT BHLHE40 MYBL1 SLC16A1 ELOC DYNLT1 GNG11 LSM3 PTMA MCM3 SMS NUP107 PNN ITGA6 CLCN6 RFC3 EIF4G1 DPP7 PSMD2 RPLP2 RPP40 VDAC1 PSMD12 CBX1 SESN1 MRPL12 TRA2B NYNRIN PFKP BLTP1 LUM PURB RNASEH2A MVD EXOSC8 PSMA7 EIF2AK1 AIMP2 SNRPE RNF138 CHEK1 HNRNPA2B1 CST3 WDHD1 MAPRE1 BBC3 CPAP NME1 MRPL37 EMP2 CENPN SNRPB PDIA4 PSMB7 IDI1 HMGCS1 GATM CORO1C PITPNC1 NOP16 SLC40A1 HNRNPAB MRPS28 MAN1A1 NUTF2 IFITM1 F10 MCM7 MYL6 PLK4 SELENBP1 PLOD2 IL6ST LPIN1 PLAAT4 IGBP1 RANBP1 SRM CTSF TIMP2 LMNB2 NPTN ZNF106 CLC AXIN2 FADS2 ERRFI1 ISCU SNRPA CCT8 CCT5 ACTL6A SSR3 CMC2 SRSF2 SLPI CKLF FYCO1 MSN MAPK8IP2 MXI1 STK17A GGH PTS CFB SNRPA1 RHOC MCTS1 EIF4EBP1 FADS1 PAICS SDC1 H2AZ1 RBM14 ZKSCAN1 ENO1 TNFRSF12A MNAT1 FLNC IL1R1 SNRPC F3 VASH1 EMC1 UAP1 ZNF219 LDB1 ARHGEF3 POLE2 FDPS PKIG VTA1 MYBL2 MFGE8 FARSB SCD TFPI2 HAS2

Column: 41598_2023_45005_MOESM7_ESM.xlsx-Sheet1-Table_S2_The_primers_of_genes
Caption: the genes was calculated using the 2−ΔΔCT method; the primers are listed in Table **S4**  Supplementary Table S4
Genes (7): TRADD FADD MLKL GAPDH RIPK1 PSTPIP2 NLRC4
